Paper: PMC7566733
Source: Rummagene, which extracts columns of genes from supplementary tables. Genes are given as human symbols even where the study used another organism, and not in the table's order.

Column: jciinsight-5-139932-s040.xlsx-Sheet1-Antigen
Caption: Supplemental Table 2
Genes (8): CD27, CD4, CD8A, FOXP3, IL13, IL17A, IL22, PTPRC
